Paper: PMC10509605
Gene lists read by software from the paper's tables and supplementary files (Rummagene). Names were converted to human gene symbols, whatever the organism studied; row order is not kept.

Column: openreseurope-3-17370.nxml--Source
Caption: **Table 1**  Examples of Russian revisionist narratives. Source: own study based on the collection of narratives gathered by academia, governments, and think-tanks. The examples of narratives have been selected to represent diverse character of narratives and historical events. ( Arribas et al., 2023a)NS1NS6PI1PI2NS9PC9IW1PC20
Genes (6): NRAS PCSK9 PTPN11 SERPINA1 SERPINB1 SOS2
